Paper: PMC11959938
Source: Rummagene, which extracts columns of genes from supplementary tables. Genes are given as human symbols even where the study used another organism, and not in the table's order.

Column: 12864_2025_Article_11510.nxml-Table_1-Gene
Genes (6): AKR1D1, PAQR5, ACTB, CYP21A2, KDM4A, GLS

Column: 12864_2025_Article_11510.nxml-Table_3-down_high_in_dm
Genes (38): AMTN, PLA2G3, CRHBP, TMPRSS7, GJE1, CNTN6, IDO2, SUCNR1, CPB1, ASIC2, PAQR5, SERPINA3, HAO2, ATP1A3, RHCG, PLPPR1, APELA, FGB, AREG, SLCO5A1, ADGRG7, SULT1C3, UNC13C, PDC, FBP2, CPNE9, GAL3ST1, FGA, PENK, CLDN4, OXT, SEC14L4, FABP6, DLK1, ARG1, HSD17B3, LHCGR, SLC5A1

Column: 12864_2025_Article_11510.nxml-Table_3-Unnamed_3
Genes (42): B3GALT2, CYP21A2, CLEC4G, MLXIPL, CAPN13, SLC6A4, BLK, AKR1D1, LEF1, TAS1R1, RSPO4, NAGS, SERPIND1, INSYN2A, ADIPOQ, KCNK5, ATP6V0A4, TMEM213, MME, PGLYRP2, COL6A5, PTPRT, IL23R, IL13, SLC4A8, SVOPL, TGFBI, TMEM221, LYPD6, CILP2, PPP1R17, CYP26A1, SLC29A4, PGAM2, PERM1, CCL13, NR4A2, SERPINB3, RHBG, NTRK1, INSRR, FBXL16

Column: 12864_2025_11510_MOESM8_ESM.xlsx-Log2FC_7-Gene_name
Genes (31): INSRR, CDSN, CYP26A1, SERPIND1, ARG1, SEC14L4, PLA2G3, CILP2, CLDN4, SLC5A1, CNTN6, FGA, CYP21A2, BPIFB4, FGB, OXT, RHCG, CCL13, AMTN, OXGR1, FABP6, WDR6, PGLYRP2, GJE1, SLC34A2, PENK, PDC, IL23R, PPP1R17, FBXL16, IL13

Column: 12864_2025_11510_MOESM9_ESM.xlsx-highly_variable_genes_50_Means-Gene_name
Genes (43): CYP19A1, ELAPOR1, PCP4, PLPPR1, PENK, CYP26A1, DNER, HGD, IL23R, IDO2, AREG, SLC29A4, FBP2, CYP11B1, ATP6V0A4, CRHBP, ARG1, IDO1, LHCGR, TMEM213, PPP1R17, PGLYRP2, TGFBI, TMEM221, RHCG, PAPSS2, NPTX2, LEF1, FABP6, AKR1D1, PLA2G3, WDR6, REN, CYP21A2, PGAM2, CPN2, EEF1A2, CILP2, CKB, SERPINA6, MME, CPB1, COL6A5
